Gene lists read by software from the paper's tables and supplementary files (Rummagene). Names were converted to human gene symbols, whatever the organism studied; row order is not kept.

Genes (18): AMOTL2, AIF1, ANXA2, ATP5IF1, AKR1C2, A4GALT, ATP5PB, ARHGEF17, ANXA1, ASPHD1, AKAP12, AP2S1, ANTXR1, AGRN, ATP5ME, ASGR1, ALDH3A1, AP1M2
Column: jpm-04-00282-s001.pdf-0-Unnamed_0
Caption: pre-CT treatment. Comparison of both series produced a list of 502 genes shown as **supplementary data**  Supplementary Materials (PDF, 858 KB)  Click here for additional data file

Genes (28): CDC20, CD63, BGN, CDA, BLVRB, CDC42EP1, CALU, CD86, BMP4, BCAM, CCDC80, CD300E, C1QA, BASP1, CAV1, BMPR1B, CD276, CCNB1, CCT5, CD300LB, BIRC5, BEGAIN, CDC25A, CALD1, CDC6, BCAR1, CBS, C1QB
Column: jpm-04-00282-s001.pdf-1-AXL
Caption: pre-CT treatment. Comparison of both series produced a list of 502 genes shown as **supplementary data**  Supplementary Materials (PDF, 858 KB)  Click here for additional data file

Genes (28): CFP, CYC1, CSTA, COX6C, COX7C, COL7A1, CREB3L1, CLDN1, CDR2L, CES1, COL3A1, COL4A1, CDKN2A, CGA, CDH2, COL1A1, CDH13, COL4A2, COL12A1, CDT1, CENPF, CNRIP1, CDKN1C, CPA4, YBX3, COX7B, CCN2, CEBPA
Column: jpm-04-00282-s001.pdf-2-CDCP1
Caption: pre-CT treatment. Comparison of both series produced a list of 502 genes shown as **supplementary data**  Supplementary Materials (PDF, 858 KB)  Click here for additional data file

Genes (28): DSG2, EDIL3, DLX1, EMP1, ENAH, FBP1, ELN, FBN1, FCER1A, FAM114A1, DHRS4, EFEMP1, EPHA2, FBN2, EHD2, EGFR, EDF1, DIO2, FBLN1, FGF2, EPAS1, SACK1H, NIBAN2, EXO1, FAM228B, DYNLL1, FCN1, EYA4
Column: jpm-04-00282-s001.pdf-3-CYR61
Caption: pre-CT treatment. Comparison of both series produced a list of 502 genes shown as **supplementary data**  Supplementary Materials (PDF, 858 KB)  Click here for additional data file

Genes (28): HSPB8, FSTL1, GPC1, FKBP10, GTF2IRD1, GSTO1, GPRC5C, GDF15, GREM1, FOXQ1, GABRE, HBA1, HES1, FOXM1, HBG1, GPNMB, GNG12, FOLR1, GPRC5A, GAR1, GNA15, HMOX1, HBD, FOSB, FSCN1, FN1, FLNC, GADD45GIP1
Column: jpm-04-00282-s001.pdf-4-FJX1
Caption: pre-CT treatment. Comparison of both series produced a list of 502 genes shown as **supplementary data**  Supplementary Materials (PDF, 858 KB)  Click here for additional data file

Genes (28): KLF10, ITGA11, KRT80, LAMA5, IGFBP6, KCNK1, KIF18B, IFI6, KIRREL1, KRT18, JUND, ID1, IQGAP3, KIF2C, KLF11, LAMC1, KRT8, AFG1L, LAMA3, ISG15, LAMB1, KRT7, ITGA3, L1CAM, IER5L, IGFN1, IGFBP4, LAIR2
Column: jpm-04-00282-s001.pdf-5-HTRA1
Caption: pre-CT treatment. Comparison of both series produced a list of 502 genes shown as **supplementary data**  Supplementary Materials (PDF, 858 KB)  Click here for additional data file

Genes (27): MMP2, MRPS15, MRPL36, LRFN4, LIF, LGALS2, MRPS24, MKI67, LSM10, MARCKS, MIB2, MGST1, MCAM, MDK, LY6K, MAP1B, LMNA, LGALS1, MAGEC1, MRPL54, MRPL52, MRPL27, MGST2, MRPS34, LIMCH1, LURAP1L, MCM4
Column: jpm-04-00282-s001.pdf-6-LAMTOR2
Caption: pre-CT treatment. Comparison of both series produced a list of 502 genes shown as **supplementary data**  Supplementary Materials (PDF, 858 KB)  Click here for additional data file

Genes (26): NUCLEOLIN, NOP10, COPS9, NPR3, NDUFA7, NACA2, MYL9, NOL7, NRP1, NDUFS8, NUPR1, NFATC4, NNMT, PACSIN3, MT2A, NDUFAB1, MYBL2, NOTCH3, MYO10, NR4A1, NPB, NR2F2, PAPPA, MSRB1, NQO1, MYADM
Column: jpm-04-00282-s001.pdf-7-MS4A4A
Caption: pre-CT treatment. Comparison of both series produced a list of 502 genes shown as **supplementary data**  Supplementary Materials (PDF, 858 KB)  Click here for additional data file

Genes (28): PLB1, PODXL, PSMA6, PRAME, PID1, PHGDH, PRDX1, POSTN, PLS3, POLR2F, PPBP, PDE3A, PMEL, PSMB5, PTAFR, PIEZO2, PHPT1, PLPP2, PDLIM7, PDE2A, PPARG, PARK7, PNP, PHLDB1, PHLDA2, PSMD4, POLR2L, PHLDA3
Column: jpm-04-00282-s001.pdf-8-PAPSS2
Caption: pre-CT treatment. Comparison of both series produced a list of 502 genes shown as **supplementary data**  Supplementary Materials (PDF, 858 KB)  Click here for additional data file

Genes (28): RPL30, RPL34, PTPRF, RPL26, PXDN, RAB3IL1, RPL37A, ROMO1, RPL32, RND3, RPL27, RPL14, RPL27A, RPL29, ROBO1, RASIP1, RPL38, PTTG1, RPL19, PTGFRN, CAVIN1, RPL37, RPL23A, RAB34, RPL22L1, RPL35, RPS11, RPL24
Column: jpm-04-00282-s001.pdf-9-PTGES
Caption: pre-CT treatment. Comparison of both series produced a list of 502 genes shown as **supplementary data**  Supplementary Materials (PDF, 858 KB)  Click here for additional data file

Genes (23): SEMA3F, RPS7, S100A9, S100A2, RPS15, SLC3A2, SLC7A11, S100A10, SH3BP4, SERPINH1, SH3D19, SIX2, RRP12, SFN, S100A12, RPS8, S100A16, SLC6A9, RPS27, S100A8, RPS19, SCARA3, SERPINE1
Column: jpm-04-00282-s001.pdf-10-RPS12
Caption: pre-CT treatment. Comparison of both series produced a list of 502 genes shown as **supplementary data**  Supplementary Materials (PDF, 858 KB)  Click here for additional data file

Genes (26): SMOC1, SOD1, TGFB1I1, NHERF2, SPAG7, TNFRSF12A, SPI1, STC2, ST14, STAB1, TIMP3, TREM1, TRIP6, TRNP1, TEAD4, SPOCK1, SPRED1, TSKU, TPM1, TPM2, TMSB10, TEAD1, STRA6, TNNI2, SPINK6, TPD52L1
Column: jpm-04-00282-s001.pdf-11-SLC7A5
Caption: pre-CT treatment. Comparison of both series produced a list of 502 genes shown as **supplementary data**  Supplementary Materials (PDF, 858 KB)  Click here for additional data file

Genes (26): ADAMTS10, UQCR10, WNT5A, CACNA1I, WDR62, VIM, AOC3, CCL20, BTLA, ATP5MK, AHSP, UQCRFS1, UBL5, UQCRQ, AGAP1, BRPF3, UCN2, TUBA1B, ZNF503, TUBB6, TUBB2A, CAMP, ALOX15B, ATP1A3, WNT7B, UQCRH
Column: jpm-04-00282-s001.pdf-12-TUBA1A
Caption: pre-CT treatment. Comparison of both series produced a list of 502 genes shown as **supplementary data**  Supplementary Materials (PDF, 858 KB)  Click here for additional data file

Genes (27): CXCL5, CXCL1, CDK5R1, FCRL1, EREG, CMPK1, EMB, DUSP1, DLEU7, CLEC4E, CD69, ETS2, CXCL2, EGR1, CH25H, CSF3, FCRL6, DDIT4, CHI3L1, DNAJB14, ECHDC3, FBXO32, EGR3, FKBP5, ERN1, CXCL3, DRAXIN
Column: jpm-04-00282-s001.pdf-13-CCL4
Caption: pre-CT treatment. Comparison of both series produced a list of 502 genes shown as **supplementary data**  Supplementary Materials (PDF, 858 KB)  Click here for additional data file

Genes (25): HCST, LGR6, KRT23, IL6ST, ADGRG1, H4C3, ADGRG3, IL6, IKZF3, IL1B, HLA-DQA2, LCNL1, IPCEF1, KLF9, CXCL8, HNRNPD, IL7R, GAPT, GJB2, IL1A, KLRD1, GFRA1, JCHAIN, RESF1, INHBA
Column: jpm-04-00282-s001.pdf-14-FOS
Caption: pre-CT treatment. Comparison of both series produced a list of 502 genes shown as **supplementary data**  Supplementary Materials (PDF, 858 KB)  Click here for additional data file

Genes (24): PIGV, POU2AF1, PIK3IP1, NPEPPS, NR3C2, MMP25, LTF, MAGT1, PDK4, PTGS2, PRRX1, MAN1A1, PLEKHG3, PKP2, PTGDR, NUDT16, TMT1A, MYLIP, NEU4, PRKAB2, PRDM1, MS4A3, RAB29, MMP9
Column: jpm-04-00282-s001.pdf-15-LRRN3
Caption: pre-CT treatment. Comparison of both series produced a list of 502 genes shown as **supplementary data**  Supplementary Materials (PDF, 858 KB)  Click here for additional data file

Genes (24): TBX15, ARK2C, SOD2, RNF4, SESN1, SLAMF6, XBP1, TCL1A, SLC22A1, ZBTB38, TTLL10, UBA52, YPEL1, SGCA, SLC4A7, SERPINB2, THBS1, SOCS3, SLC1A3, USP9Y, USP28, TTC9, SMAP2, SPRY1
Column: jpm-04-00282-s001.pdf-16-RASD2
Caption: pre-CT treatment. Comparison of both series produced a list of 502 genes shown as **supplementary data**  Supplementary Materials (PDF, 858 KB)  Click here for additional data file

Paper: PMC4263976
